Gene lists read by software from the paper's tables and supplementary files (Rummagene). Names were converted to human gene symbols, whatever the organism studied; row order is not kept.

Genes (39): ADRA2C AEBP1 AHNAK AHR AHRR AHSG AK5 AKNAD1 ALCAM ALDH1A1 ALDH1A2 ALDH3A1 ALDOC ALPG ALPP AMBN AMDHD1 AMIGO2 AMPD3 ANGPTL2 ANGPTL4 ANKRD29 ANKRD33B ANKRD34B ANKRD45 ANKRD65 ANO9 ANOS1 ANXA1 AP1S3 APCDD1 APELA APOBEC3C AQP4 AREG ARGFX ARHGAP20 ARHGAP22 ARHGAP24
Column: pnas.2320938121.sapp.pdf-13-ADIPOQ-AS1

Genes (38): ARHGAP29 ARHGAP36 ARHGAP42 ARHGAP6 ARHGEF15 ARHGEF35 ARHGEF5 ARL11 ARPP21 ARSI ARSJ ASPA ASPM ASTN1 ASXL3 ATG9B ATP12A ATP2B4 ATP8B1 ATP8B3 B4GALNT2 BARX1 BCAR3 BDNF BEX2 BHLHE40 BMP2 BMP3 BNC1 BRINP3 BSPRY BTLA BTN3A1 BTN3A2 BTN3A3 C16orf54 C19orf81 C3
Column: pnas.2320938121.sapp.pdf-14-ARHGAP25

Genes (35): C8orf34 CA2 CA6 CA7 CA8 CABYR CACNA2D3 CACNG7 CADPS2 CALB1 CALD1 CAPG CARD6 CASP10 CASQ2 CCBE1 CCDC110 CCDC116 CCDC170 CCDC181 CCDC85A CCDC88B CCL26 CCND1 CCR8 CD177 CD19 CD1D CD36 CD38 CD44 CD70 CDA CFAP95 PGCKA1
Column: pnas.2320938121.sapp.pdf-15-C3orf22

Genes (38): CDH10 CDH12 CDH20 CDH3 CDH6 CDH8 CDHR1 CDK14 CDKN1C CELF4 CFAP126 CFAP300 CFAP45 CFAP74 CFAP92 CFHR3 CGAS CGB2 CGREF1 CHFR CHI3L2 CHMP4C CHODL CHST2 CHST9 CHSY3 CIART CILP2 CLDN1 CLDN7 CLPX CLVS2 CNKSR2 CNTN1 CNTN4 CNTNAP2 CNTNAP5 COL11A1
Column: pnas.2320938121.sapp.pdf-16-CDCP1

Genes (37): COL1A1 COL23A1 COL24A1 COL3A1 COL9A3 COLEC11 COLEC12 COX6B2 CP CPA2 CPED1 CPS1 CPT1C CRABP2 CRHBP CRPPA CRYBA4 CRYBB3 CSGALNACT1 CSRNP3 CT45A5 CTNND2 CXCL14 CXCR4 CYP1A1 CYP1B1 CYP2S1 CYP4X1 DARS2 DCAF12L2 DCHS2 DCLK3 DCST2 DCT DEFB119 DEPP1 DEPTOR
Column: pnas.2320938121.sapp.pdf-17-COL12A1

Genes (38): DGAT2 DHRS2 DIPK1A DIPK1C DLEC1 DMD DMRT1 DMRT2 DMRT3 DNAH11 DNAJC12 DNAJC15 DNMT3L DNTT DOCK4 DPP4 DPPA2 DPYD DPYS DPYSL3 DSEL DTNA DUSP1 DUSP10 DUSP5 DZANK1 EBF2 ECEL1 ECHDC2 EDIL3 EFEMP1 EFHC2 EFNA4 EFS EGF EGFLAM EGLN1 EGR1
Column: pnas.2320938121.sapp.pdf-18-DESI2

Genes (38): EHD2 EHF ELF1 ELF3 ELFN2 ELK3 ELK4 ELMO1 EMILIN2 EML2 EMP1 EMX2 EN1 ENPEP ENPP5 ENTHD1 ENTPD2 EPB41L4A EPCAM EPHA3 EPHA6 EPHA8 EPHB1 EPHX2 EPRS1 EPS8L2 ERBB3 ESAM ESR1 ESRP1 ESX1 ESYT3 ETV4 EXOC8 EXPH5 F11R F3 FAAH2
Column: pnas.2320938121.sapp.pdf-19-EGR2

Genes (37): EEIG2 FAM162B FAM209B FAM90A1 FAM90A26 FASTKD2 FAT3 FBN2 FBP1 FBXO17 FBXO27 FCGRT FETUB FEZ2 FGD6 FGF12 FGF19 FGFR3 FHDC1 FHIP1A FILIP1 FLI1 FLVCR2 FMN1 FNDC1 FOLH1 FOLR1 FOLR3 FOS FOSB FOXB1 FOXE1 FPGT-TNNI3K NALF1 RUMY1 RUMY2 RUMY4
Column: pnas.2320938121.sapp.pdf-20-FABP5

Genes (39): FRK FRMD3 FRMD4A FRMD4B FSIP2 FSTL4 FSTL5 FTCD FUCA2 FUT9 FXYD7 FZD8 GABRB1 GABRB2 GABRG2 GALNT3 GALNT5 GALNTL6 GAS1 GASK1A GATA3 GATA4 GATA6 GATM GBE1 GBP4 GBX2 GCA GCNT1 GCNT2 GCNT3 GDF3 GDF6 GDNF GFRA1 GHR GJA1 GJB6 POFUT4
Column: pnas.2320938121.sapp.pdf-21-FREM3

Genes (32): GLRA2 GLUL GLYATL2 GPAT3 GPC5 GPR156 GPR37L1 GPR84 GRAMD1C GREM2 GRID2 GRIN2D GRM4 GSAP GSTA1 GSTA2 GSTM3 GSTO2 GTF2H2 GUCY1A2 GYPE H2BC11 HACD4 HAND2 HAPLN2 HCK HES2 HMCN1 HMGA2 HOOK1 HOXA1 HOXB6
Column: pnas.2320938121.sapp.pdf-22-GJB7

Genes (38): HOXC5 HOXC9 HS3ST3A1 HS3ST3B1 HSPA6 HTR1D HTR7 HYAL1 IAH1 IARS2 ICAM1 ICOSLG IFI16 IFI27 IFITM1 IFITM2 IFITM3 IGF2 IGSF1 IGSF11 IKZF2 IL15 IL15RA IL1B IL1RAP IL2RG IL34 IL6R IL7 INSIG1 INSYN2B IPCEF1 IRAK2 IRF8 IRGC IRGM IRX2 IRX6
Column: pnas.2320938121.sapp.pdf-23-HOXC10

Genes (39): ISM2 ITGA1 ITGAL ITGB8 ITLN1 JCAD JMY JPH3 JUN KANK4 KCNH5 KCNJ3 KCNJ8 KCNK1 KCNK12 KCNK6 KCNK9 KCNMB2 KCNQ5 KCTD11 KDELR3 KDM4E KDM5B KDR KHDRBS2 KIAA1210 KIAA1217 KIF14 KIF17 KIF20A KIF5A KIRREL1 KIT KITLG KLF4 KLF8 KLHL14 KLRG2 KNG1
Column: pnas.2320938121.sapp.pdf-24-ISL1

Genes (35): LRRTM3 LRRTM4 LSAMP LTBP1 LURAP1L LYPD1 LYPD3 MACROH2A2 MAL2 MAP3K8 MAZ MBNL2 MCTP2 MDH1B MEI4 MEIOB MEIOC MEIS1 MERTK MFAP2 MGMT MID1 MKRN3 MKX MLF1 MLKL MPDZ MPZ MSLN MSMO1 MT1G MUC4 MXRA5 MYBPC1 MYCN
Column: pnas.2320938121.sapp.pdf-27-LRRTM1

Genes (36): MYH15 MYH7B MYO1E MYO1F MYO3B MYOF MYOM1 NALCN NANOG NAP1L2 NAV1 NCAM2 NCEH1 NCF2 NCMAP NCR3LG1 NDNF NDUFS2 NEFM NEGR1 NEK2 NFKB2 NHS NINJ2 NKAIN2 NKX2-5 NLGN4X NLRC5 NLRP2 NLRP7 NMI NMNAT2 NMUR1 NOL4 NOS3 NPNT
Column: pnas.2320938121.sapp.pdf-28-MYH14

Genes (37): CIMAP1D NPTX2 NPY1R NR3C1 NR3C2 NR4A3 NR5A1 NR5A2 NR6A1 NRG1 NRG3 NRG4 NRIP1 NRP2 NRXN3 NTN1 NWD2 ODAD2 OLFM1 OLFM3 OLFML2A OLFML3 OR2T8 OR2W3 OSMR OVOL2 P2RX5 P3H2 PAK5 PARVG PAX6 PBXIP1 PCDH11X PCDH7 PCDHA1 PCDHA10 PCDHA2
Column: pnas.2320938121.sapp.pdf-29-NPR3

Genes (38): PCDHB10 PCDHB12 PCDHB2 PCDHB3 PCDHB4 PCDHB6 PCDHB8 PCDHB9 PCDHGA1 PCP2 PCSK1N PCSK9 PDE1B PDGFD PDGFRA PDK4 PERP PEX5L PFKFB4 PGR PHACTR2 PHLDA2 PID1 PIK3AP1 PIPOX PITX2 PKIB PLA2G3 PLA2G4A PLAAT2 PLAAT4 PLAC1 PLAG1 PLCD1 PLCXD1 PLD1 PLLP PLPPR5
Column: pnas.2320938121.sapp.pdf-30-PCDHA3

Genes (35): PNCK PPARGC1A PPEF1 PPIC PPP1R1C PPP1R3B PPP1R3C PPP1R3G PRDM5 PRDM6 PRELP PRKCH PRKCQ PRKG1 PRKG2 PRLR PROK2 PROM1 PROS1 PRPH PRR15 PRR35 PRR5L PRRX1 PRRX2 PRSS56 PRTG PRTN3 PTCHD1 PTH1R PTH2R PTPN6 PTPRM PTPRN2 PTPRZ1
Column: pnas.2320938121.sapp.pdf-31-PMP22

Genes (36): PXDN PYCARD QPRT QRFPR RAB38 RAB39B RABGAP1L RAET1L RAP1GAP2 RARB RASAL2 RASAL3 RASD1 RASEF RASGEF1A RAX RBM47 RBP1 REM1 RESF1 RFLNA RGS6 RGS7 RGS7BP RHCG RHOB RIMBP2 RIMS1 RIMS2 RIN2 RIPK4 RNASE1 RNF125 RNF128 RNF43 RORB
Column: pnas.2320938121.sapp.pdf-32-PWWP3B

Genes (35): RRAD RSPO3 RTL8A RTP1 RUFY3 RUNX1 RUNX2 RYR2 S100A13 S100A2 S100A6 S1PR1 SAMD3 SAMD5 SCARA5 SCGB3A2 SDK1 SEMA3G SEMA4A SEMA5A SEMA6A SERPINB1 SERPINE2 SERPINF1 SERPINI1 SERTAD4 SETBP1 SEZ6L2 SFN SFRP1 SGCZ SGK1 SH2D2A SH2D3A SH2D4A
Column: pnas.2320938121.sapp.pdf-33-RPRML

Genes (37): SHD SHISA2 SHROOM3 SIX2 SLC12A3 SLC16A12 SLC16A2 SLC16A3 SLC16A7 SLC17A7 SLC19A2 SLC19A3 SLC22A2 SLC24A5 SLC26A7 SLC27A6 SLC2A12 SLC2A13 SLC30A4 SLC35A3 SLC35F3 SLC44A3 SLC4A4 SLC4A8 SLC5A12 SLC6A3 SLC7A8 SLC9A5 SLCO1A2 SLCO1B3 SLCO4C1 SLITRK1 SLITRK2 SLITRK3 SLITRK4 SMIM24 SMIM43
Column: pnas.2320938121.sapp.pdf-34-SH3RF3

Genes (35): GTF2A1L SMN1 SMOC2 SNAI1 SNAI2 SNAP91 SOD3 SORCS1 SOWAHD SOX1 SP6 SPHK1 SPINK1 SPINK5 SPOCK1 SPOCK2 SPOCK3 SPON2 SPRY1 SPRY3 SPTLC2 SRPX ST6GAL1 ST6GAL2 ST6GALNAC3 ST6GALNAC5 ST8SIA1 ST8SIA4 STAT5A STXBP2 SUGCT SUN3 SUSD4 SYBU SYCP2
Column: pnas.2320938121.sapp.pdf-35-SMN1

Genes (39): SYT11 SYT6 SYTL2 TAFA2 TAL1 TBC1D1 TBX18 TBX19 TBX3 TBX6 TCEAL8 TCF24 TDRD5 TEC TENT5A TENT5B TET1 TEX101 TEX19 TFPI2 THBS4 THEMIS TIAM1 TIAM2 TIGD7 TKTL1 TLDC2 TLE1 TLE4 TLL1 TLR1 TLR2 TLX3 TMED5 TMEM108 TMEM132E TMEM144 TMEM174 TMEM200A
Column: pnas.2320938121.sapp.pdf-36-SYK

Genes (35): TMEM35A TMEM47 TMTC1 TNFRSF19 TNFSF10 TNFSF4 TNFSF9 TNMD TNNI3 TNNT1 TNR TPO TPPP TRABD2A TRABD2B TRANK1 TRIM60 TRIML2 TRPA1 TRPC1 TRPC7 TRPM4 TRPM6 TRPV3 TSKS TSPAN18 TTC39B TUBB4A TULP2 TWIST2 UAP1 UBASH3B UBE2QL1 UCP1 UNC79
Column: pnas.2320938121.sapp.pdf-37-TMEM200B

Genes (35): USH2A VASH2 VAV3 VCAM1 VCAN VDR VEGFC VENTX VGLL2 VGLL3 VSNL1 VWC2 WDR72 WNT11 WNT16 WNT3 WNT7B ZBTB37 ZCCHC12 ZFP42 ZFP90 ZFPM2 ZIC1 ZIK1 ZNF141 ZNF208 ZNF214 ZNF217 ZNF253 ZNF256 ZNF257 ZNF264 ZNF28 ZNF320 ZNF329
Column: pnas.2320938121.sapp.pdf-38-UPK1A

Genes (32): ZNF385A ZNF385D ZNF43 ZNF430 ZNF433 ZNF440 ZNF486 ZNF493 ZNF521 ZNF544 ZNF556 ZNF568 ZNF569 ZNF578 ZNF600 ZNF608 ZNF626 ZNF66 ZNF665 ZNF667 ZNF676 ZNF69 ZNF701 ZNF729 ZNF730 ZNF736 ZNF737 ZNF793 ZNF814 ZNF816 ZNF823 ZNF844
Column: pnas.2320938121.sapp.pdf-39-ZNF347

Genes (36): CAMK2N2 CAPN14 CAPN6 CARMIL3 CCDC107 CCDC9B CDH22 CDK5R2 CDKN1A CEACAM1 CEBPA CFAP119 CFAP77 CHPF2 CHRAC1 CHRNB2 CLEC2B COBLL1 COL9A1 CPEB1 CPLX1 CRYM CSMD3 CYP27C1 CYS1 DDIT3 DDX25 DENND6B DGKI DISP2 DISP3 DLGAP3 DLK1 DNAAF11 DPYSL4 DRC12
Column: pnas.2320938121.sapp.pdf-41-CADPS

Genes (33): DUSP26 EBF1 EBF4 EHD3 EPHA10 ERMN ESRRG ETV2 EVA1A EVX1 FAIM2 FAM222A FEZF2 FGF9 FGFR2 FOXP2 GABRD GADD45A GDAP1L1 GDF11 GDF15 GLIS3 GLP1R GRIA2 GSTT2B GTF2IRD2 GTF2IRD2B H1-4 HCLS1 HCN4 HEY1 HIVEP3 HLA-DMA
Column: pnas.2320938121.sapp.pdf-42-DUSP15

Genes (20): HOXC11 HOXD8 HS3ST6 IDUA IFT27 IGFBP5 IL10RA INA INKA2 ITM2A JAKMIP1 JAKMIP3 KCNC1 KCNF1 KIAA0825 KIF6 KLHDC7B KRT10 LCA5L LMO1
Column: pnas.2320938121.sapp.pdf-43-HOXA10-AS

Genes (28): LOXL1 LRGUK LY6G5C LYNX1 MAMLD1 MANEAL MAP1A MAP2 MAPK8IP2 MGAT5B MMP23B MORN1 MOV10L1 MPPED2 MRAS MROH8 MSRA MSRB3 MYL5 MYOM2 NAV3 NCOA5 NELL1 NEUROG2 NKX2-1 NKX2-4 NOG NPAS3
Column: pnas.2320938121.sapp.pdf-44-LOC101928120

Genes (36): CIMAP3 NRG2 NUPR1 NXPH1 OLIG1 OLIG2 OLIG3 PACRG PAX5 PCDH19 PCDH8 PDZD4 PDZRN3 PIH1D2 PLAAT1 PLAAT5 PLAT PLIN5 PLP1 PLXNA2 POU3F1 PPFIA2 PRKCG PRKN PRMT8 PRR22 PRRT4 PRSS27 PSD2 PTGER3 PTHLH PTPN21 PYROXD2 RAB27B RAB36 RAB9B
Column: pnas.2320938121.sapp.pdf-45-NQO1

Genes (23): RBP2 RHBDL1 RIN1 RPS28 S1PR3 SALL3 SAMD11 SAMD9 SARM1 SCN2B SCN3B SCN4B SCN9A SEMA3A SEMA3D SGCG SLC12A5 SLC22A17 SLC22A31 SLC26A1 SLC37A1 SLC38A3 SLC43A3
Column: pnas.2320938121.sapp.pdf-46-RAD9B

Genes (30): SMIM10L1 SNPH SNX19 SPATA6 SPSB4 SRSF6 ST18 STAMBPL1 STING1 STX1B SYP SYT3 TACR1 TAFA5 TCEAL5 TCEAL9 TCHH TDO2 TENM2 TGFA THPO THSD7A TIGD5 TMEM121B TMEM145 TMEM151A TMEM151B TMEM255B TMIE TRIM9
Column: pnas.2320938121.sapp.pdf-47-SLC45A1

Genes (34): ARX ASB16 ATCAY ATP1B4 ATP5MGL ATRNL1 AXL B3GAT1 BCAS1 BOC BSN BTBD17 C17orf107 C22orf31 CABP1 CACNA1G CADPS CAMK2N2 CAPN6 CARD9 CARMIL3 CCDC148 CCDC154 CCDC184 CCDC9B CCL2 CCR7 CD33 CDH22 CDK5R2 CFAP184 CFAP44 CFAP77 SPATA31H1
Column: pnas.2320938121.sapp.pdf-49-ART3

Genes (32): CH25H CHAC1 CHPF2 CHRNB2 CHST1 CIITA CLEC2B COL22A1 COL9A1 CPEB1 CPLX1 CRIP2 CRYM CSAG1 CSMD3 CYP21A2 CYS1 DAAM2 DDIT3 DDX25 DENND6B DES DGKI DISP2 DLGAP3 DLK1 DNAAF11 DUSP26 EBF1 ECEL1 EFCAB12 EGFL6
Column: pnas.2320938121.sapp.pdf-50-CFP

Genes (30): EHD3 EPHA10 ERMN EVA1A EVX1 FAIM2 FAM107A FAM9B FGF9 FGFR2 FIGNL2 FILIP1L FOXP2 GABRD GABRG3 GBP1 GBP2 GBP3 GBP6 GIMAP2 GLDN GLIS3 GLP1R GRIA2 GSTT2B HCLS1 HHIP HNRNPCL4 HOXC11 HOXD4
Column: pnas.2320938121.sapp.pdf-51-EGFL8

Genes (21): HSPB8 IDO1 IDO2 IGFBP5 IGFL4 IL10RA INA INKA2 IQSEC3 ITGA11 ITK ITM2A JAKMIP3 KCND3 KCNF1 KCNK13 KIF6 KRT10 LAT2 LCA5L LIN37
Column: pnas.2320938121.sapp.pdf-52-HS3ST6

Genes (25): LOXL1 LRGUK LRRC17 LRRC61 LURAP1 LXN LY96 LYNX1 MAGEH1 MAP1A MAP7D2 MAPK10 MAPK8IP1 MAPK8IP2 MPPED2 MROH8 MSRA MSRB3 MYOM2 NACC2 NAV3 NCAM1 NELL1 NEUROG2 NKX2-1
Column: pnas.2320938121.sapp.pdf-53-LOC101559451

Genes (32): NME9 NOD2 NOG NPAS3 NQO1 NRG2 OLIG1 OLIG2 PACRG PCDH8 PDZD4 PGLYRP1 PIH1D2 PLAAT5 PLAT PLIN5 PLP1 PLXNA2 POU3F1 PPFIA2 PPP1R42 PRKCG PRRT4 PTGER3 PTHLH PTN PTPN21 PYROXD2 RAB36 RHBDD1 RHBDL1 RPL10L
Column: pnas.2320938121.sapp.pdf-54-NLRP1

Genes (32): SCN9A SDSL SEMA3A SLC10A2 SLC12A5 SLC22A17 SLC38A3 SLC43A3 SLC45A1 SLC8A1 SMIM10 SNAP25 SNPH SNX19 SP140 SP140L SPATA6 SPIRE2 SPSB4 SPTLC3 SRGAP3 ST18 STAMBPL1 STX1B SYNC SYNE4 SYNPO2 SYP SYT5 TACR1 TAFA5 TBX21
Column: pnas.2320938121.sapp.pdf-56-SCN3B

Genes (27): TCEAL5 TCEAL9 THBS1 THPO TMEM121B TMEM151A TMEM151B TMEM232 TNC TRPC4 TSHZ3 TSNAXIP1 TSPAN11 TTBK1 TUNAR UGT3A2 VSTM2L VWA5A WDR97 WNT6 XAF1 ZDHHC22 ZFP92 ZFR2 ZNF703 ZSCAN16 ZSWIM5
Column: pnas.2320938121.sapp.pdf-57-TCEAL3

Genes (38): ABCB1 ABCB4 ABCC2 ABCC4 ABCG2 ABI3 ABI3BP ABL2 ACADL ACE ACER2 ACSS3 ACTL8 ADAM19 ADAM29 ADAMTS12 ADAMTS19 ADAMTS20 ADAMTS3 ADAMTSL4 ADGRE2 ADGRF1 ADGRG6 ADGRL4 ADH6 ADRA2C ADRB1 AEBP1 AGMO AGTR1 AHR AHSG AK5 ALCAM ALDH1A1 ALDH1A2 ALDH2 PTGDR
Column: pnas.2320938121.sapp.pdf-58-ABCA17P

Genes (39): ALOXE3 ALPG ALPK3 ALPP AMBN ANGPTL2 ANKRD29 ANKRD45 ANO3 ANO9 ANOS1 ANXA1 APCDD1 APELA APOBEC3C AQP4 AREG ARGFX ARHGAP20 ARHGAP22 ARHGAP24 ARHGAP25 ARHGAP29 ARHGAP36 ARHGAP42 ARHGAP6 ARHGEF15 ARHGEF35 ARHGEF5 ARL11 ARPP21 ARSI ARSJ ASB4 ASCL1 ASPM ASTN1 ASXL3 ATG9B
Column: pnas.2320938121.sapp.pdf-59-ALDH3A1

Genes (32): ATP8B1 ATP8B3 ATP8B4 B3GAT2 B4GALNT2 BARX1 BCAR3 BCL6B BDNF BEX2 BHLHE23 BHLHE40 BMP2 BMP3 BMP6 BMX BNC1 BNIPL BRINP3 BSPRY BTLA C12orf42 C16orf54 C19orf81 C3 C3orf22 C8orf34 CA7 CA8 CEP15 CFAP95 PGCKA1
Column: pnas.2320938121.sapp.pdf-60-ATP2B4

Genes (38): CACNA1B CACNA2D3 CACNG6 CACNG7 CADPS2 CALB1 CALHM2 CAPG CARD6 CASQ2 CBLIF CBLN2 CCBE1 CCDC110 CCDC141 CCDC170 CCDC181 CCDC85A CCDC88B CCL26 CD177 CD1D CD36 CD38 CD44 CD70 CD80 CDA CDCP1 CDH10 CDH11 CDH12 CDH16 CDH18 CDH20 CDH3 CDH8 CDHR1
Column: pnas.2320938121.sapp.pdf-61-CABYR

Genes (38): CES3 CFAP126 CFAP300 CFAP47 CFAP73 CFAP92 CFH CFHR3 CFI CGAS CGB2 CGREF1 CHFR CHMP4C CHODL CHRM2 CHST2 CHST9 CHSY3 CIART CILP2 CLDN1 CLDN11 CLDN16 CLDN23 CLDN7 CLPS CLPX CLVS2 CNGA1 CNGA3 CNKSR2 CNTN1 CNTN4 CNTN5 CNTNAP2 CNTNAP5 COL11A1
Column: pnas.2320938121.sapp.pdf-62-CDK14

Genes (38): COL19A1 COL1A2 COL23A1 COL25A1 COL3A1 COL5A1 COL9A3 COLEC11 COLEC12 CORIN COX6B2 CP CPA2 CPED1 CPS1 CRABP2 CRHBP CRLF1 CRPPA CRYAA CRYBA4 CSF1R CSF2RA CSGALNACT1 CSMD1 CSRNP3 CT45A5 CTNNA3 CTNND2 CXCL10 CXCL11 CXCL6 CXCL8 CXCR4 CYP1A1 CYP1B1 CYP26A1 CYP2C8
Column: pnas.2320938121.sapp.pdf-63-COL12A1

Genes (37): DARS2 DBX2 DCAF12L2 DCHS2 DCLK3 DCST2 DCT DEFB119 DENND2D DESI2 DGAT2 DHRS2 DIPK1A DIPK1C DKK2 DLEC1 DMD DMRT1 DMRT2 DMRT3 DNAH11 DNAJC12 DNMT3L DOC2B DPP4 DPPA2 DPYD DPYSL3 DRD4 DSEL DTNA DUSP5 DYNC1I1 DYNLT5 EBF2 ECHDC2 EDIL3
Column: pnas.2320938121.sapp.pdf-64-CYP4X1

Genes (38): EFEMP1 EFHC2 EFR3B EFS EGF EGFLAM EGFR EGLN1 EGR2 EHD2 EHF ELFN2 ELK4 ELMO1 EMILIN2 EMP1 EMX2 EN1 ENPEP ENTHD1 ENTPD3 EOMES EPB41L4A EPCAM EPHA3 EPHA5 EPHA6 EPHA8 EPHB1 EPHX2 EPS8L2 EPSTI1 ERVV-1 ERVV-2 ESAM ESPN ESR1 ESRP1
Column: pnas.2320938121.sapp.pdf-65-EFCC1

Genes (38): ENTREP2 ESYT3 ETV4 ETV7 EXOC8 EXPH5 EYA2 F11R F3 FAAH2 FABP5 FAM133A FAM151A FAM163A FAM209A FAM90A1 FAM90A26 FASTKD2 FAT3 FBN2 FBP1 FBXO17 FCGRT FETUB FEV FGF12 FGF19 FGFR3 FHDC1 FHIP1A FILIP1 FLI1 FLVCR1 GARIN1B NALF1 RUMY1 RUMY2 RUMY4
Column: pnas.2320938121.sapp.pdf-66-ESX1

Genes (38): FMN1 FOLH1 FOLR1 FOLR3 FOXB1 FOXE1 FREM1 FREM3 FRK FRMD3 FRMD4A FSTL4 FSTL5 FTCD FUCA2 FUT9 FXYD7 FZD8 GABRA6 GABRB1 GABRB2 GABRG2 GABRP GALNT14 GALNT3 GALNT5 GALNT6 GALNT8 GALNTL6 GAS2 GASK1A GATA3 GATA4 GATA6 GATM GBX2 GCNT1 POFUT4
Column: pnas.2320938121.sapp.pdf-67-FLVCR2

Genes (38): GCNT3 GCSAM GDF3 GDF6 GDNF GFRA1 GHR GJA1 GJB6 GJB7 GLB1L3 GLMP GLRA3 GLYATL2 GMNC GNGT1 GP5 GPAT3 GPC5 GPR156 GPR158 GPR19 GPR37 GPR39 GPR84 GPR85 GREM2 GRIA3 GRID2 GRIN2D GRIN3A GSAP GSC GSDMC GSDMD GSTA1 GSTM3 GSTO2
Column: pnas.2320938121.sapp.pdf-68-GCNT2

Genes (32): GUCA1A GUCY1A2 GYPE H2BC11 HACD4 HAND1 HAND2 HAPLN2 HCK HCN1 HELT HES2 HEY2 HMCN1 HMX1 HOOK1 HOXA1 HOXB6 HOXC10 HOXC5 HOXC9 HOXD10 HOXD11 HOXD9 HS3ST3A1 HS3ST3B1 HS3ST5 HTR1B HTR1D HTR1F HTR7 HYAL1
Column: pnas.2320938121.sapp.pdf-69-GTF2H2

Genes (38): IARS2 ICAM1 ICAM2 IGFBP3 IGFBP7 IGFBPL1 IGSF1 IKZF2 IL12RB1 IL2RG IL32 IL34 IL6R INSYN2B IPCEF1 IQGAP3 IRAG2 IRAK3 IRF4 IRF8 IRGM IRX2 IRX4 IRX6 ISL1 ISM2 ITGA1 ITGAL ITGB8 ITLN1 JAK3 JAKMIP2 JCAD JPH3 KCNE3 KCNE4 KCNH5 KCNJ12
Column: pnas.2320938121.sapp.pdf-70-IAH1

Genes (35): KCNJ2 KCNJ8 KCNK1 KCNK12 KCNK9 KCNMB2 KCNQ5 KCNV1 KCTD11 KDM4E KDR KHDRBS2 KIAA1210 KIAA1217 KIAA1549L KIAA1614 KIF14 KIF17 KIF20A KIF26B KIF5A KIRREL1 KIT KITLG KLF11 KLF3 KLF4 KLF8 KLHL14 KLHL30 KLHL6 KLKB1 KLRG2 KNG1 KRT8
Column: pnas.2320938121.sapp.pdf-71-KCNJ14

Genes (37): LRCOL1 LRG1 LRMDA LRP2 LRRC32 LRRC3B LRRC4C LRRC66 LRRTM1 LRRTM2 LRRTM3 LRRTM4 LSAMP LTBP1 LURAP1L LUZP2 LYL1 LYPD1 MACF1 MACROH2A2 MAL MAL2 MAP3K21 MARVELD3 MAZ MBNL2 MC4R MCTP1 MDH1B MEI4 MEIOB MELTF MERTK MESP2 MFAP2 NTMT2 SLC60A1
Column: pnas.2320938121.sapp.pdf-74-LRATD2

Genes (32): MID1 MIPOL1 MISP MKRN3 MKX MLF1 MN1 MOBP MPDZ MPPED1 MPZ MS4A2 MSLN MT1G MTSS1 MTUS2 MUC4 MX1 MXRA5 MYBPC1 MYCN MYH14 MYH15 MYO1E MYO1F MYOF MYOM1 NALCN NAP1L2 NAV1 NCALD NCAM2
Column: pnas.2320938121.sapp.pdf-75-MGMT

Genes (35): NCF2 NCR3LG1 NDNF NEFM NEGR1 NEK2 NEK5 NES NHS NINJ2 NKAIN2 NKX2-5 NLGN4X NLRP14 NLRP2 NMNAT2 NOL4 NOS3 NPNT NPR3 NPTX2 NPY1R NR3C1 NR4A3 NR5A1 NR6A1 NRG3 NRIP1 NRP2 NRROS NRXN3 NTN1 NTNG1 NUDT17 NWD2
Column: pnas.2320938121.sapp.pdf-76-NCEH1

Genes (36): CIMAP1D ODAD2 OLFM1 OLFML2A OLFML3 OR2T8 OR2W3 OSMR OVGP1 OVOL2 P2RX2 P3H2 PAK5 PAK6 PAQR5 PARD3B PARVG PAX6 PCDH11X PCDH15 PCDH7 PCDHA1 PCDHA10 PCDHA2 PCDHA3 PCDHA4 PCDHA5 PCDHA7 PCDHB10 PCDHB12 PCDHB2 PCDHB3 PCDHB4 PCDHB6 PCDHB9 PCDHGA11
Column: pnas.2320938121.sapp.pdf-77-NXF5

Genes (37): PCED1B PCP2 PCSK1N PCSK9 PDE1B PDE3A PDE4D PDE6B PDGFD PDGFRA PDK4 PERP PEX5L PGR PHACTR2 PHACTR3 PHLDA2 PID1 PIK3AP1 PIK3R5 PIPOX PITX2 PKHD1L1 PKIB PLA2G3 PLA2G4A PLAAT2 PLAC1 PLAG1 PLCL1 PLCXD1 PLXDC1 PNCK POF1B POM121L2 PPARGC1A PPEF1
Column: pnas.2320938121.sapp.pdf-78-PCDHGC3

Genes (38): PPP1R3B PPP1R3C PPP1R3G PRDM5 PRDM6 PREX2 PRKCH PRKCQ PRKG1 PRKG2 PRLR PROK2 PROM1 PROS1 PRR15 PRR35 PRR5L PRRX1 PRRX2 PRSS56 PRTG PRTN3 PSORS1C2 PTCHD1 PTGDR2 PTGFR PTGIS PTH1R PTH2 PTH2R PTPN5 PTPN6 PTPRB PTPRN2 PTPRR PTPRZ1 PWWP3B PXDN
Column: pnas.2320938121.sapp.pdf-79-PPP1R1C

Genes (36): QPRT QRFPR RAB39B RABGAP1L RAC2 RANBP17 RANBP3L RARB RASAL1 RASAL3 RASD1 RASGEF1A RASL11B RAX RBP1 REG1A RELB RERG RESF1 RFLNA RGS5 RGS6 RGS7 RGS7BP RHCG RHOB RIMBP2 RIMS1 RIPK4 RNASE1 RNF112 RNF125 RNF128 RNF43 ROBO1 RORB
Column: pnas.2320938121.sapp.pdf-80-PYCARD

Genes (38): RRAD RTL8A RTP1 RUNX2 RYR2 S100A13 S100A16 S100A2 S100A6 SAMD12 SAMD3 SAMD5 SCARA5 SCGB3A2 SCIN SCN7A SDK1 SECTM1 SELENOP SELENOV SELPLG SEMA3G SEMA4A SEMA5A SERGEF SERPINE2 SERPINF1 SERTAD4 SETBP1 SEZ6L2 SFN SFRP1 SGCZ SGK1 SGPP2 SH2D2A SH2D3A SH2D3C
Column: pnas.2320938121.sapp.pdf-81-RPSAP71

Genes (36): SHANK2 SHD SHE SHISA2 SHISA4 SHROOM3 SIK1 SIX2 SLC12A3 SLC16A12 SLC16A2 SLC16A7 SLC19A2 SLC19A3 SLC22A2 SLC26A7 SLC2A12 SLC2A13 SLC39A10 SLC44A3 SLC4A4 SLC4A8 SLC5A12 SLC6A3 SLC7A8 SLC8A3 SLC9A5 SLCO1A2 SLCO1B3 SLCO4C1 SLITRK1 SLITRK3 SLITRK4 SMIM32 SMN1 SMOC2
Column: pnas.2320938121.sapp.pdf-82-SH2D4A

Genes (37): SNAI2 SNAP91 SOD3 SORCS1 SOWAHD SOX1 SP6 SPHK1 SPINK1 SPINK5 SPOCK1 SPOCK2 SPON2 SPRY3 SPX ST6GAL1 ST6GALNAC3 ST6GALNAC5 ST8SIA1 ST8SIA4 STAB1 STAT4 STAT5A STEAP4 STK31 STMN2 STX11 STXBP2 STXBP6 SUGCT SUN3 SUSD4 SV2C SYBU SYCP2 SYK SYT1
Column: pnas.2320938121.sapp.pdf-83-SNAI1

Genes (38): SYT2 SYT6 SYT7 TAFA2 TAGLN3 TAL1 TBX18 TBX19 TBX6 TCEAL8 TCF24 TDRD5 TEKT3 TENT5A TENT5D TET1 TEX101 TEX11 TEX15 TEX19 TEX35 TFPI2 THBS2 THBS4 THEMIS THSD4 TIAM1 TIAM2 TIGD7 TIGIT TINCR TKTL1 TLE1 TLL1 TLR1 TLR2 TLX3 TMC4
Column: pnas.2320938121.sapp.pdf-84-SYT11

Genes (38): TIPE2 TMED5 TMEM108 TMEM132E TMEM144 TMEM171 TMEM200A TMEM35A TMEM37 TMEM47 TMTC1 TNFAIP3 TNFRSF21 TNFSF13B TNFSF4 TNFSF9 TNMD TNNI3 TNNT1 TNR TPD52L1 TPO TPPP TRABD2A TRABD2B TRDN TRIM17 TRIM60 TRIML2 TRO TRPA1 TRPC1 TRPC7 TRPM6 TRPM8 TRPV3 TSKS TSPAN18
Column: pnas.2320938121.sapp.pdf-85-TMC5

Genes (35): TULP2 TWIST2 UBASH3B UBE2QL1 UNC13C UNC79 UPK1A USH2A USP43 UTS2R VAMP8 VASH2 VCAN VEGFC VENTX VGLL2 VIPR1 VSNL1 VWC2 WDR72 WNT1 WNT11 WNT16 WNT3A WNT7B XCL1 YOD1 ZBED6 ZBTB37 ZFP42 ZFP90 ZFPM2 ZIC1 ZIK1 ZMAT4
Column: pnas.2320938121.sapp.pdf-86-TUBB4A

Genes (34): ZNF208 ZNF214 ZNF253 ZNF256 ZNF257 ZNF264 ZNF28 ZNF320 ZNF329 ZNF347 ZNF385D ZNF415 ZNF418 ZNF43 ZNF430 ZNF433 ZNF440 ZNF469 ZNF479 ZNF486 ZNF493 ZNF521 ZNF544 ZNF556 ZNF568 ZNF569 ZNF578 ZNF600 ZNF608 ZNF615 ZNF66 ZNF665 ZNF667 ZNF676
Column: pnas.2320938121.sapp.pdf-87-ZNF141

Genes (20): ZNF69 ZNF701 ZNF704 ZNF729 ZNF730 ZNF736 ZNF737 ZNF763 ZNF793 ZNF814 ZNF823 ZNF844 ZNF850 ZNF878 ZNF90 ZNF93 ZSCAN18 ZSCAN5B ZSCAN5C ZYG11A
Column: pnas.2320938121.sapp.pdf-88-ZNF678

Genes (31): AADAT ABCA12 ABCB1 ABCB4 ABCC11 ACAN ACER2 ACKR3 ACOX2 ACSL5 ACSM3 ACTA2 ACVR1C ACY3 ADAM21 ADAM29 ADAMTS14 ADAMTS6 ADAR ADCY10 ADCY5 ADCYAP1R1 ADGRF3 ADGRG2 ADPRH ADRB1 AFAP1L2 AGR3 AIM2 AIPL1 AK1
Column: pnas.2320938121.sapp.pdf-90-A2M

Genes (37): ALDH1A1 ALDH8A1 ALKAL2 ALOX5 ALPK1 ALPK2 ALPK3 ANKRD22 ANKRD34B ANKRD65 ANO3 ANO4 ANXA10 ANXA2R APOBEC3A APOBEC3B APOBEC3C APOBEC3D APOBEC3F APOBEC3G APOBR APOL1 APOL2 APOL3 APOL4 APOL6 AQP1 ARHGAP15 ARHGAP42 ARHGAP6 ARHGEF35 ARHGEF5 ARMC3 ART3 ARTN ASB4 ASCL2
Column: pnas.2320938121.sapp.pdf-91-AKAP6

Genes (36): ABTB3 AKAP19 ATP11A ATP1B4 ATP8B4 B2M B3GALT2 BACH2 BAK1 BAMBI BANK1 BATF2 BATF3 BCL2L14 BCL3 BCO1 BLNK BMX BRI3 BRINP3 BST2 BTBD17 BTC BTN3A1 BTN3A2 BTN3A3 C17orf67 C19orf38 C1QTNF2 C1QTNF6 C1R C1S C2 C22orf31 C2CD4A C2CD4B
Column: pnas.2320938121.sapp.pdf-92-ASGR1

Genes (36): C4B CA11 CA13 CA3 CACNA2D1 CACNG4 CACNG6 CALCRL CALHM6 CAPN5 CARD16 CARD6 CASP1 CASP10 CASP4 CASP8 CASQ2 CATIP CBLIF CCDC146 CCDC194 CCDC68 CCDC73 CCDC85A CCL25 CCNJL CCR7 CCSAP CD14 CD247 CD274 CD33 CD38 CD40 CD74 CD80
Column: pnas.2320938121.sapp.pdf-93-C4A

Genes (38): CDCP1 CDH12 CDH20 CDH9 CEACAM1 CEP135 CETP CFB CFH CFHR3 CFI CHAD CHD5 CHRD CIITA CISH CLDN1 CLDN16 CLDN23 CLEC2B CLIC2 CMPK2 CNDP2 COL1A2 COL22A1 COL6A6 COQ8B CP CPPED1 CRB2 CREBRF CRYBG1 CSAG1 CSF1 CSF1R CTNNA3 CTSO CTSS
Column: pnas.2320938121.sapp.pdf-94-CD83P1

Genes (34): CXCL11 CXCL2 CXCL3 CXCL6 CXCL9 CXCR4 CYP1B1 CYP4X1 CYSLTR1 DAAM2 DAB2 DCLK1 DDIAS DDO DDX60 DDX60L DENND4A DES DGKI DGLUCY DHX58 DIO2 DIXDC1 DKK2 DNAH3 DNAH6 DNAJA1 DNM3 DNPEP DOCK9 DPYD DPYS DRAM1 RIGI
Column: pnas.2320938121.sapp.pdf-95-CXCL10

Genes (35): DTX3L DUSP5 ECEL1 ECI2 EFCAB12 EFR3A EGFL6 EIF2AK2 ELMOD1 ENPEP ENPP2 ENTPD3 ENTREP1 EPHA7 EPS8 EPSTI1 ERAP1 ERAP2 ERVV-1 ERVV-2 ETV6 ETV7 EVA1A EXOC1L EXOC3L1 EXOC3L4 FABP6 FAM107A FAM162B FAM167B FAM177B FAM178B FAS FBN1 SPATA31F3
Column: pnas.2320938121.sapp.pdf-96-DSCR9

Genes (36): FBXL13 FBXL14 FBXO6 FCGR2A FCMR FGD6 FGF20 FILIP1L FLT3LG FMNL2 FNDC1 FOSL2 FOXF1 FSD2 FSTL4 FZD5 GABARAPL1 GAD1 GADD45B GALNT3 GAS1 GBP1 GBP2 GBP3 GBP4 GBP5 GBP6 GBP7 GCH1 GCNT1 GDF3 GDPGP1 GIMAP2 GJA3 GJC2 GLDN
Column: pnas.2320938121.sapp.pdf-97-FBP1

Genes (31): GLRA3 GLRX GLUL GNG11 GNLY GP6 GPR39 GPR68 GPR85 GRAMD2B GRIA3 GRM4 GSAP GSDMB GSDMC GSDMD GSG1L GSTK1 GSTO1 GUCA1A GUCA1B GULP1 HAPLN3 HCN1 HECW1 HEG1 HELB HELZ2 HERC5 HEY2 HGF
Column: pnas.2320938121.sapp.pdf-98-GLIS3

Genes (33): HLA-A HLA-B HLA-C HLA-DOB HLA-DPA1 HLA-DPB1 HLA-DQB1 HLA-DRA HLA-DRB1 HLA-DRB5 HLA-E HLA-F HLA-G HNF4G HS3ST3B1 HSD17B12 HSD3B7 HSPB8 HTR1B HTR1F HTR7 ICAM1 ID3 IDO1 IDO2 IFI16 IFI27 IFI30 IFI35 IFI44 IFI44L IFI6 IFIH1
Column: pnas.2320938121.sapp.pdf-99-HK1

Genes (36): IFIT1B IFIT2 IFIT3 IFIT5 IFITM1 IFITM2 IFITM3 IFNAR2 IGFBP2 IGFBP3 IGFBP5 IGFBP7 IGFL4 IGFLR1 IGSF22 IL12RB1 IL12RB2 IL15 IL15RA IL18BP IL1RN IL22RA1 IL32 IL7 ILDR2 INSC IQSEC3 IRF1 IRF2 IRF4 IRF7 IRF8 IRF9 IRX6 ISG15 ISG20
Column: pnas.2320938121.sapp.pdf-100-IFIT1

Genes (30): ITGA2 ITK JAK2 JAK3 KCNJ8 KCNK10 KCNK13 KCTD6 KDM4E KIAA0040 KLHL1 KLKB1 KREMEN1 KRT77 L1TD1 L3HYPDH LAMA3 LAMA4 LAMP3 LAP3 LAPTM4B LCP1 LGALS14 LGALS3BP LGALS9 LGALS9C LHFPL1 LHFPL6 LHX9 LIMA1
Column: pnas.2320938121.sapp.pdf-101-ITGA11

Genes (33): LY6H LY96 LZTS1 MAB21L1 MAFB MAFF MAJIN MAP7 MAP7D2 MAT1A MCHR2 MCTP2 MCU MDGA1 MEGF11 MEI4 MFN1 MIPOL1 MITD1 MLKL MMP2 MMP23B MOB3C MORC3 MOV10 MRAS MSRB1 MSTN MSX1 MT2A MUC1 MUC4 MVP
Column: pnas.2320938121.sapp.pdf-103-LUARIS

Genes (36): MYLK2 MYO1B MYO3B MYO5B MYO7A NALCN NCALD NCAM2 NCR3 NEURL1 NEXN NFAM1 NFKBIZ NLRC5 NLRP6 NMI NNMT NOD2 NOS2 NPAS3 NRCAM NRG1 NRIP3 NRP1 NRROS NTNG1 NUB1 NUCB1 NUPR1 OAS1 OAS2 OAS3 OASL OGFR OPTN OR1F1
Column: pnas.2320938121.sapp.pdf-104-MYH7

Genes (36): OTOF OTOGL P2RX2 PAG1 PARD3B PARP10 PARP12 PARP14 PARP9 PATL1 PATL2 PCDH15 PCDH18 PCDH19 PCDH8 PCDHB15 PCED1B PDE11A PDGFRL PDP1 PDZRN4 PGA3 PGR PHACTR3 PHF11 PID1 PLA1A PLAAT4 PLEKHA4 PLEKHA6 PLEKHF1 PLK2 PLP1 PLPPR4 PLSCR1 PLSCR4
Column: pnas.2320938121.sapp.pdf-105-OR1F1

Genes (30): POM121L2 PON2 POPDC2 PPM1N PPP2R2B PPY PRCP PRDM1 PRKCG PROS1 PROX1 PRR5-ARHGAP8 PRRT2 PRUNE2 PSMA5 PSMB10 PSMB8 PSMB9 PSME1 PSME2 PSORS1C2 PSRC1 PSTPIP2 PTGER4 PTHLH PTN PTPRH PXDNL PXYLP1 PYGM
Column: pnas.2320938121.sapp.pdf-106-PML

Genes (30): RAB23 RAB27B RAG1 RALB RALYL RAMP3 RANBP3L RASAL2 RASGEF1B RASGRP3 RBCK1 RBM11 RBM47 RBP5 RCAN2 RDH10 REC8 RELB RFLNA RFX3 RGCC RHOU RHOXF1 RIMS1 RNASE1 RND3 RNF144B RNF19B RNF213 RPE65
Column: pnas.2320938121.sapp.pdf-107-PYHIN1

Genes (36): RRAD RRH RSAD2 RSKR RSPO3 RTBDN RTP4 RUFY4 RXFP1 RYR1 S100A11 S1PR3 SAMD9 SAMD9L SAMHD1 SCHIP1 SCIN SCN1A SCN2A SCN3A SCN7A SCN9A SCTR SCUBE2 SCYL3 SEC16B SECTM1 SELL SELPLG SEMA3G SERPINB8 SERPING1 SFMBT2 SFRP1 SFTPB SGK1
Column: pnas.2320938121.sapp.pdf-108-RPRM

Genes (36): SHC3 SHFL SHISAL1 SIDT1 SIX1 SIX3 SLC10A2 SLC12A7 SLC15A3 SLC22A2 SLC25A22 SLC25A28 SLC28A3 SLC2A14 SLC2A3 SLC2A5 SLC30A4 SLC35F6 SLC37A1 SLC46A3 SLC52A3 SLC6A12 SLC6A20 SLC8A1 SLC8A3 SLCO4C1 SLFN11 SMPD3 SMTNL1 SNTB2 SNX15 SOCS1 SOCS3 SOD2 SOD3 SP100
Column: pnas.2320938121.sapp.pdf-109-SH2D3C

Genes (37): SP140 SP140L SP5 SPAG17 SPINK5 SPOCK3 SPTBN5 SPTLC3 SQOR SRPX SSTR2 ST6GALNAC2 STAMBPL1 STARD8 STAT1 STAT2 STAT3 STAT4 STAT5A STEAP4 STING1 STK3 STOX1 STX11 SULF1 SUSD6 SV2C SYNJ2BP SYT15 SYTL5 TACR1 TACR2 TAP1 TAP2 TAPBP TAPBPL TBX15
Column: pnas.2320938121.sapp.pdf-110-SP110

Genes (38): TCAIM TCEA3 TCIM TDRD7 TEK TEKT3 TENT5A TENT5C TEP1 TESK2 TEX19 TEX35 TF TGFBR3 TGM2 THBS1 THBS4 THPO THSD1 THSD7A TIA1 TIE1 TIPE2 TLDC2 TLR2 TLR3 TM4SF1 TMEFF2 TMEM100 TMEM163 TMEM255A TMEM255B TMEM86A TMPPE TMPRSS15 TMPRSS5 TMSB10 TNC
Column: pnas.2320938121.sapp.pdf-111-TCAF2

Genes (36): TNFRSF1B TNFRSF21 TNFSF10 TNFSF13B TNS1 TPST1 TRAFD1 TRANK1 TRIB2 TRIM17 TRIM21 TRIM22 TRIM5 TRIM56 TRIM69 TRPC4 TRPM8 TSTD1 TUBA8 UBA7 UBD UBE2L6 UNC13D UNC5C USF1 VCAM1 VCPIP1 VEGFD VSIR VWA5A WARS1 WDR49 WNT5B XAF1 XRN1 YPEL4
Column: pnas.2320938121.sapp.pdf-112-TNFRSF14

Genes (34): ARHGEF15 ARPP21 ARSI ATF5 ATP8A2 B4GALNT2 BCL11B BEST1 C8orf34 CA6 CA9 CABP1 CADPS CAPN6 CCDC192 CCDC38 CCM2L CCNI2 CCR8 CD36 CDH22 CDK5R2 CELF4 CFAP61 CFAP73 CFAP95 CFAP97D1 CHI3L2 CHN2 CLDN6 CLEC2L CLEC4F PIERCE2 QNG1
Column: pnas.2320938121.sapp.pdf-114-ARHGAP9

Genes (28): CNPY1 CNR1 CNR2 CNTNAP5 COL13A1 COL21A1 COL9A1 COLGALT2 CPSF4L CRHBP CSMD1 CSMD3 CT55 CTCFL CYB5R2 DAND5 DAZL DEPTOR DEXI DIPK1C DNAAF8 DNAH2 DNMT3L DPYSL3 DSC1 DUSP1 DYNLT2 ECM2
Column: pnas.2320938121.sapp.pdf-115-CNN1

Genes (33): ELF3 ENTHD1 EVX1 EYA1 FAIM2 FAM47E FAM53A FAM86B2 FAT3 FBXO40 FBXO43 FILIP1 FNDC11 FOLR3 FOS FOSB FOXP3 FRMD6 FYN GABRB3 GALNT5 GCNT3 GDAP1L1 GDF15 GDNF GLDC GLI1 GLRA2 GNA15 GNAO1 GNG13 GNG2 GPLD1
Column: pnas.2320938121.sapp.pdf-116-EGR1

Genes (39): GPR37L1 GPR45 GPR88 GRAP2 GREM2 GRIK2 GSTA1 GSTA2 GSX1 H3C12 HACD4 HDAC9 HES1 HHIP HLF HOXB7 HOXB8 HOXB9 HRG HRK HSPB6 HYDIN IGLL1 IL11 IL1A IL1B IL1R1 IL21R IL33 IL34 INHBC INHBE ISLR2 ITGAL ITLN2 JUN KCNE2 KCNE4 KCNJ3
Column: pnas.2320938121.sapp.pdf-117-GPR149

Genes (20): LRRC2 LRRC31 LRRTM1 LUZP2 MAP6 MASP1 MCF2 MEIOSIN MEIS1 MIA2 MMP24 MOBP MOV10L1 MPZL3 MYADML2 MYBPC1 MYCL MYH15 MYH7B NANOG
Column: pnas.2320938121.sapp.pdf-119-LOC100506790

Genes (35): NCF2 NDP NDRG1 NEDD9 NELL1 NEUROG2 NIBAN1 NKPD1 NLRP11 NLRP12 NLRP7 NMNAT2 NR2E1 NUP210L ODAD4 OLFM3 OLFML3 OLIG1 OLIG3 OMG OSCAR PACRG PAK3 PCDHA4 PCDHAC1 PCK2 PCYT1B PDZRN3 PEAR1 PI15 PINLYP PLAAT1 PLCL1 PLIN5 PNPLA1
Column: pnas.2320938121.sapp.pdf-120-NCAM1

Genes (29): RSPH14 RTP1 S100P SAMD15 SCARA5 SCN4A SCN4B SEMA3C SEMA4A SERAC1 SERPINA1 SH2D6 SHH SHISA7 SIPA1L2 SLC26A7 SLC6A3 SLC7A11 SLC8A2 SLCO1A2 SLIT2 SLITRK1 SMIM10L2A SMIM15 SMIM43 SMOC2 SNAI2 SNCAIP SOX21
Column: pnas.2320938121.sapp.pdf-122-RPS2P23

Genes (27): CRIPTO GTF2A1L SP9 SPARCL1 ST18 STC1 SUN3 SYT1 SYT2 SYT6 TAS1R1 TDO2 TENM2 TGFA THEMIS TLR6 TMC1 TMEM232 TMIE TMTC1 TNFRSF10D TNR TRDN TRIB3 TRIM60 TRPC7 TTN
Column: pnas.2320938121.sapp.pdf-123-SOX6

Paper: PMC11046693
